Source: Rummagene, which extracts columns of genes from supplementary tables. Genes are given as human symbols even where the study used another organism, and not in the table's order.

Genes (131): A1BG A2M AHNAK AHSG AK2 ALB ALDOC ANXA1 AP2M1 APOA1 APOC2 APOC3 APOE APOH BRIX1 CALD1 CCT2 CCT5 CHTOP CLIP1 CLU COPA DCTN1 EEF1A1 EEF2 EHD1 EHD2 FAM120A FAT1 FAU FLNB FN1 FTH1 G3BP1 H4C1 HBA1 HBB HNRNPU HNRNPUL1 HNRNPUL2 HP1BP3 HSP90AA1 HSP90AB1 HSP90B1 HSPA5 HSPA8 HSPA9 HTRA1 IQGAP1 KNG1 KTN1 MRPS34 MYO1C NOP56 OLA1 P4HB PABPC1 PDHA1 PDIA3 PDIA4 PKM PLEC PRPF8 QSOX1 RPL10 RPL10A RPL13 RPL14 RPL15 RPL17 RPL18 RPL19 RPL21 RPL22 RPL23 RPL23A RPL24 RPL27 RPL27A RPL28 RPL29 RPL3 RPL31 RPL32 RPL34 RPL35 RPL35A RPL36 RPL37 RPL4 RPL5 RPL6 RPL7 RPL7A RPL8 RPL9 RPS11 RPS13 RPS15 RPS15A RPS16 RPS17 RPS18 RPS19 RPS2 RPS23 RPS24 RPS25 RPS26 RPS3A RPS4X RPS5 RPS6 RPS8 RPS9 SERPINF1 SLC25A5 SMARCA5 SPTAN1 SPTBN1 SRP68 SSRP1 TGFBI THBS1 TLN1 TPM2 TST TUBB6 VCP VIM XPO1
Column: 41598_2025_17873_MOESM1_ESM.xlsx-Table_S19-Unnamed_2

Genes (41): APOA1 APOC3 APOH BRIX1 FAU H4C1 KNG1 RPL10 RPL14 RPL17 RPL19 RPL21 RPL24 RPL27 RPL28 RPL29 RPL3 RPL31 RPL32 RPL34 RPL35 RPL35A RPL37 RPL4 RPL5 RPL6 RPL8 RPL9 RPS11 RPS18 RPS2 RPS23 RPS24 RPS25 RPS26 RPS4X RPS5 RPS6 RPS8 RPS9 SERPINF1
Column: 41598_2025_17873_MOESM1_ESM.xlsx-Table_S20-Unnamed_2

Paper: PMC12460833
